Paper: PMC10606556
Gene lists read by software from the paper's tables and supplementary files (Rummagene). Names were converted to human gene symbols, whatever the organism studied; row order is not kept.

Column: genes-14-01899.nxml--Chemokines
Caption: > 0.05 following adjustment based on tumor purity, with a rho of >|0.30|; see **Table 9**  Summary of Spearman’s correlation data between EMT-related gene and various immune cell types, grouped by EMT-gene of interestADAM17AGERANX1ARMC8FBP1FN1FOXA1LAMC2MAP2K1NRP2PTPN6RUNX2STIM2TBX3
Genes (24): CCL1, CCL11, CCL13, CCL14, CCL15, CCL16, CCL17, CCL18, CCL19, CCL2, CCL20, CCL21, CCL22, CCL23, CCL24, CCL25, CCL26, CCL27, CCL28, CCL3, CCL4, CCL5, CCL7, CCL8

Column: genes-14-01899.nxml--Chemokines_1
Genes (17): CX3CL1, CXCL1, CXCL10, CXCL11, CXCL12, CXCL13, CXCL14, CXCL16, CXCL17, CXCL2, CXCL3, CXCL5, CXCL6, CXCL8, CXCL9, XCL1, XCL2
